Paper: PMC8449741
Source: Rummagene, which extracts columns of genes from supplementary tables. Genes are given as human symbols even where the study used another organism, and not in the table's order.

Column: DM2021-7331821.nxml--Name
Caption: the top 30 nodes ranked in the descending order of degree are displayed in **Table 2**  The topological characteristics of the top 30 nodes with the greatest degree in the PPITP53FN1HSPD1CASP3KAT2BTXNTNFTUBB2ACCND1CLUTGFB1PDGFRBENO2APPL1WNK1HYOU1UBCAPOEITGB2TSPAN5NOD2SERPINA1ERCC2NEFLRAB4ACCR5GHRGZMBSLC1A5CTSG
Genes (30): APOE, APPL1, CASP3, CCND1, CCR5, CLU, CTSG, ENO2, ERCC2, FN1, GHR, GZMB, HSPD1, HYOU1, ITGB2, KAT2B, NEFL, NOD2, PDGFRB, RAB4A, SERPINA1, SLC1A5, TGFB1, TNF, TP53, TSPAN5, TUBB2A, TXN, UBC, WNK1
